Source: Rummagene, which extracts columns of genes from supplementary tables. Genes are given as human symbols even where the study used another organism, and not in the table's order.

Genes (16): DBT, MTF1, GLS, LIPT1, LIAS, DLST, SLC31A1, ATP7B, GCSH, ATP7A, PDHB, FDX1, DLD, DLAT, CDKN2A, PDHA1
Column: CNR2-6-e1904-s004.xlsx-Sheet3-Table_S3_Summary_of_16_recognized_cuproptosis-related_genes
Caption: The Figure **S1**  Table S1. Clinical information of 377 LIHC patients from TCGA(unelection). Table S2: Clinical information of 111 LIHC patients from GSE76427(after election). Table S3: Summary of 16 recognized cuproptosis‐related genes. Table S4: Survival status and OS of LIHC patients (TGCA/GSE76427). Table S5: Cuproptosis cluster. Table S6: Expression characteristics of CRGs. Table S7: GO and KEGG enrichment analyses of DEGs among three cuproptosis subtypes. Table S8: Relative Fractions of tumor‐infiltrating immune cells of LIHC patients. Table S9: Cuproptosis score. Table S10: Immunotherapy in LIHC patients(TICA datebase)  Click here for additional data file

Paper: PMC10728522
